Paper: PMC11281825
Source: Rummagene, which extracts columns of genes from supplementary tables. Genes are given as human symbols even where the study used another organism, and not in the table's order.

Column: physrev.00015.2023.nxml-Table_1-Isoform
Genes (16): PDE11A, PDE1A, PDE1B, PDE1C, PDE2A, PDE3A, PDE3B, PDE4A, PDE4B, PDE4C, PDE4D, PDE7A, PDE7B, PDE8A, PDE8B, PDE9A

Column: physrev.00015.2023.nxml-Table_2-Isoform
Genes (10): PDE1A, PDE1C, PDE2A, PDE3A, PDE3B, PDE4A, PDE4B, PDE4D, PDE5A, PDE9A

Column: physrev.00015.2023.nxml-Table_3-Isoform
Genes (5): PDE2A, PDE3A, PDE3B, PDE4B, PDE4D
